Source: Rummagene, which extracts columns of genes from supplementary tables. Genes are given as human symbols even where the study used another organism, and not in the table's order.

Genes (14): ALK CDKN2A DDR1 EGFR KRAS MDM2 MYC NF1 PIK3CA RBM10 STK11 TERT TFPI TP53
Column: main.nxml-Table_E4-Gene_or_pathway_alteration

Paper: PMC12745005
